Gene lists read by software from the paper's tables and supplementary files (Rummagene). Names were converted to human gene symbols, whatever the organism studied; row order is not kept.

Genes (14): RPS6KB1 PDYN CREB1 ICAM1 PNOC KIT USF1 MITF NR4A2 PENK ATRN LEF1 MAPK14 PIK3CB
Column: ijms-22-13056.nxml--Unnamed_0
Caption: possible interactions between the expression levels of studied genes (Table 1, Table 2 and **Table 3**)  Results of correlation analysis of gene expression in skin biopsies of healthy controls. Spearman rank correlation coefficient (Spearman r) was used. * p < 0.05; ** p < 0.01BLC2CREB1LEF1PNOCUSF1PIK3CBRPS6KB1MITFMAPK14NURR1ATRNKITICAM1PDYNPENK

Paper: PMC8657874
